Paper: PMC4452049
Source: Rummagene, which extracts columns of genes from supplementary tables. Genes are given as human symbols even where the study used another organism, and not in the table's order.

Column: 40591_2014_Article_19.nxml--Secreted_MMPs
Caption: by their structure and substrate specificity: collagen, gelatinases, membrane type, stromelysins and matrilysins (Table **1**)  Matrix metalloproteinases (MMPs) categoriesType I transmembraneMMP-14MMP-15MMP-16MMP-24StromelysinsMMP-3MMP-10MMP-11
Genes (6): MMP10, MMP12, MMP13, MMP28, MMP3, MMP8

Column: 40591_2014_Article_19.nxml--Unnamed_1
Genes (6): MMP13, MMP2, MMP20, MMP27, MMP7, MMP9

Column: 40591_2014_Article_19.nxml--Membrane_bound_MMPs
Genes (6): MMP10, MMP14, MMP15, MMP16, MMP24, MMP3
